Paper: PMC2774296
Gene lists read by software from the paper's tables and supplementary files (Rummagene). Names were converted to human gene symbols, whatever the organism studied; row order is not kept.

Column: NIHMS27429-supplement-6.xls-Increased_in_Neo_6h_alpha_vs_Ne-Gene_Symbol
Caption: of ISGs. The complete gene list obtained after microarray profiling is presented in Tables **ST1**  Table ST1Microarray data set from 6 hour IFN-alpha stimulated CNE2 cells stably expressing LMP2A, LMP2B or the neomycin control cells, when compared to unstimulated cells. This data set contains the fold change increase in gene activity post IFN-alpha stimulation of neomycin control cells – these upregulated genes are classed as Interferon Stimulated Genes (ISGs). The fold change of these ISGs is further analysed in LMP2A and LMP2B expressing cells, post IFN-alpha stimulation, to ascertain the impact of these viral proteins on ISG activity
Genes (159): ADAR AIM2 ANKFY1 ANKRD10 APOL6 B2M BLZF1 BST2 BTN3A1 BTN3A3 CASP1 CASP7 CCL5 CD164 CFLAR CHMP5 CLEC4A CMPK2 CMTR1 COCH CT83 CXCL11 DAPP1 DDX3X DDX60 DDX60L DTX3L DUSP1 EGR1 EHD4 EIF2AK2 EPSTI1 FAM20B FBXO6 FDFT1 GBP1 GBP3 GPX2 HELZ2 HERC5 HERC6 HES4 HLA-C HLA-E IFI16 IFI27 IFI35 IFI44 IFI44L IFI6 IFIH1 IFIT1 IFIT2 IFIT3 IFIT5 IFITM1 IFITM2 IFITM3 IL15RA IL1RN IL6 INSIG1 IRF2 IRF7 IRF9 ISG15 KLF4 LAMP3 LAP3 LGALS3BP LRMDA MAFF MASTL MLKL MT2A MX1 MX2 MYCBP2 MYD88 N4BP1 NCOA7 NFKBIA NLRC5 NMI NRP1 NT5C3A NUB1 OAS1 OAS2 OAS3 OASL OGFR PARP12 PARP14 PARP9 PATL1 PDZD2 PHACTR4 PHF11 PLAUR PLSCR1 PML PNPT1 PSMB8 PSMB9 PSME1 PSME2 RAB7A RBCK1 RICTOR RIGI RNF19B RNF213 RPL37A RPL38 RPLP2 RSAD2 SAMD9 SAMD9L SAMHD1 SAT1 SHISA5 SLC25A28 SLFN5 SNRPA1 SNX6 SOX9 SP100 SP110 STAT1 STAT2 STEAP4 TAP1 TAP2 TDRD7 TLR3 TMCO6 TNFAIP3 TNFSF10 TRA TRIM14 TRIM21 TRIM22 TRIM25 TRIM38 TRIM5 TRIM56 TRIM6-TRIM34 TRIM69 TXNIP UBE2L6 USP18 WASHC4 XRN1 ZC3HAV1 ZCCHC2 ZFP36 ZNF586 ZNFX1

Column: NIHMS27429-supplement-7.xls-Increased_in_Neo_6h_gamma_vs_Ne-Gene_Symbol
Caption: The complete gene list obtained after microarray profiling is presented in Tables ST1 and **ST2**  Table ST2Microarray data set from 6 hour IFN-gamma stimulated CNE2 cells stably expressing LMP2A, LMP2B or the neomycin control cells, when compared to unstimulated cells. This data set contains the fold change increase in gene activity post IFN-gamma stimulation of neomycin control cells – these upregulated genes are classed as Interferon Stimulated Genes (ISGs). The fold change of these ISGs is further analysed in LMP2A and LMP2B expressing cells, post IFN-gamma stimulation, to ascertain the impact of these viral proteins on ISG activity
Genes (394): ACE2 ACRV1 ADAR ADPRS AIM2 AKAP12 ANKFY1 APOBEC3F APOL1 APOL2 APOL3 APOL4 APOL6 ARAP2 ARFGAP3 ARHGAP25 ARHGEF5 ARL11 ARL4D ATF3 B2M B4GALT5 BACH1 BAK1 BATF2 BCL3 BCL6 BLNK BTN3A1 BTN3A2 BTN3A3 C19orf12 C1R C1S C21orf91 C3 C5orf15 CA13 CAND2 CASP1 CASP10 CASP4 CASP7 CBR3 CCDC68 CCL5 CCNL1 CD274 CD47 CDCP1 CEACAM1 CEBPD CENPI CFH CFHR2 CFL2 CFLAR CH25H CHEK2 CLEC2B CLIP1 CMPK2 CREM CSF1 CSRNP1 CTSS CXCL10 CXCL11 CXCL2 CXCL9 CYLD DAPP1 DDX23 DDX60L DENND5A DLL1 DTX3L DUSP1 DUSP10 DUSP5 DUSP6 DYRK4 EDEM2 EDN1 EEF2K EGR1 ENC1 EPHA5 EPPIN EPSTI1 ERAP2 ERI1 ETV7 F2RL1 FAM111A FAM117B FAS FBXL5 FBXO6 FEM1C FERRY3 FGD6 FKBP11 FMNL2 FNDC3A FOSL1 FOXP1 FST FZD4 FZD5 GABARAPL1 GALNT15 GBP1 GBP2 GBP3 GBP4 GBP5 GCH1 GLI3 GNB4 GPR158 GRAMD2B GRB10 HAS3 HCAR3 HECTD1 HEG1 HELZ2 HERC5 HIP1R HIVEP1 HK1 HLA-B HLA-C HLA-E HLA-F HLA-G ICA1L ICAM1 ID1 IDO1 IFI16 IFI27 IFI35 IFI44L IFIH1 IFIT1 IFIT2 IFIT3 IFIT5 IFITM1 IFNAR2 IFT38 IGFLR1 IL10RB IL15 IL15RA IL18BP IL1A IL21 IL32 IL6 IL7 INO80C INPP1 IRF1 IRF9 IRS2 ISG15 JAK2 JUN KBTBD2 KDM6A KDM7A KDSR KIAA0040 KIAA1549L KLF4 KLF6 KLHL32 KLHL36 KYAT3 LACTB LAMA3 LAMP3 LAP3 LDLR LGALS8 LIFR LILRB4 LINS1 LIPT1 LONRF1 LPCAT4 LRRC51 MAFB MAFF MCL1 MEF2C METTL16 MLKL MR1 MSRB1 MTCL1 MTHFR MUC4 MX1 MX2 MYD88 N4BP1 NAMPT NBN NCOA1 NCOA7 NEDD9 NFKBIA NFKBIZ NLRC5 NLRP1 NMI NNMT NOCT NRCAM NRP1 NUB1 NUCB1 NUDCD1 NUMA1 OAS1 OAS2 OAS3 OASL OGFR OLR1 OR51B2 OTUD4 PARP12 PARP14 PARP8 PARP9 PATL1 PAX9 PCDH7 PDK3 PDK4 PDP1 PHF11 PHLDA1 PLAUR PLCE1 PLPP3 PLSCR1 PLSCR4 PMAIP1 PML PRAG1 PRDM1 PRKD2 PROCR PRRX1 PSMB10 PSMB8 PSMB9 PSME1 PSME2 PTGER3 PTPN7 PUS3 PVR PXK RAB18 RAB24 RAB27A RAB27B RAB2B RALA RBCK1 RHBDF2 RIGI RIPK2 RIPOR2 RNF114 RNF144B RNF170 RNF19A RNF19B RNF213 RPRD1B RPS6KA5 RRAGC RSAD2 RSPO3 RTKN RTP4 RUNX3 SAMD9 SAMD9L SAMHD1 SAR1A SAT1 SBNO2 SCEL SCYL3 SECTM1 SERPINB2 SETBP1 SIX1 SLC25A22 SLC25A28 SLC2A13 SLC30A7 SLC71A1 SLFN11 SLFN5 SMG1 SMYD2 SNTB2 SOCS1 SOCS3 SOD2 SOS1 SP100 SP110 STAT1 STAT2 STAT3 STEAP4 STING1 STOM STX11 SUSD6 TAAR1 TAF8 TAP1 TAP2 TAPBPL TCAF2 TDRD7 TFPI TGM2 TIFA TIPARP TLE4 TLR3 TMEM140 TMEM67 TMPRSS3 TNFAIP1 TNFAIP3 TNFRSF21 TNFSF10 TNFSF13B TOP1 TRAFD1 TRANK1 TRIB2 TRIM10 TRIM15 TRIM21 TRIM22 TRIM25 TRIM26 TRIM27 TRIM38 TRIM40 TRIM42 TRIM56 TRIM69 TRNAU1AP TXNIP UACA UBA6 UBE2L6 UHMK1 USP33 USP42 USP49 VAV3 VMP1 VSNL1 WARS1 WDR25 XAF1 XRN1 ZC3HAV1 ZEB1 ZFP36 ZFP36L2 ZNF114 ZNF267 ZNF572 ZNF664 ZNF800 ZNFX1
